Gene lists read by software from the paper's tables and supplementary files (Rummagene). Names were converted to human gene symbols, whatever the organism studied; row order is not kept.

Genes (5): AHR, GATA3, GAPDH, TBX21, SPI1
Column: MI2018-5697149.nxml--Gene

Paper: PMC6146596
